Gene lists read by software from the paper's tables and supplementary files (Rummagene). Names were converted to human gene symbols, whatever the organism studied; row order is not kept.

Genes (16): CDH1, PREX2, COL3A1, PTPRD, COL4A5, HAVCR1, ALDH1A1, GAL3ST1, ITGA11, CDH11, ANOS1, SULF1, HNF1B, POSTN, NR1H4, MAL
Column: cells-11-02435.nxml--Gene_Symbol
Caption: set cancer analysis (GSCALite) was utilized to correlate the gene expression with bladder cancer (**Table 1**)  Effect of mRNA expression on pathway activity based on TCGA-BLCA datasetsUpregulated GenesALDH1A1CDH1GAL3ST1HNF1BPTPRDMALNR1H4PREX2HAVCR1Downregulated GenesSULF1ANOS1CDH11COL3A1COL4A5ITGA11POSTN

Paper: PMC9367831
